Paper: PMC12548498
Gene lists read by software from the paper's tables and supplementary files (Rummagene). Names were converted to human gene symbols, whatever the organism studied; row order is not kept.

Column: CHEM-31-e00726-s002.docx-4-Atom_2
Genes (9): C6, C2, C4A, C9, SUPT20H, C7, C5, C3, C12orf57

Column: CHEM-31-e00726-s002.docx-5-Atom_3
Genes (8): C4A, C9, SUPT20H, C5, C12orf57, C3, C6, C2
